Paper: PMC12028518
Source: Rummagene, which extracts columns of genes from supplementary tables. Genes are given as human symbols even where the study used another organism, and not in the table's order.

Column: jpm-15-00134.nxml-Table_2-Potential_Genes
Genes (8): ADAM19, ADARB2, CCKBR, DLGAP2, NCAPD3, SHROOM2, STOX2, ZNF787
